Source: Rummagene, which extracts columns of genes from supplementary tables. Genes are given as human symbols even where the study used another organism, and not in the table's order.

Genes (9): C12orf57, C2, C3, C4A, C5, C7, PLAC8, RHAG, SUPT20H
Column: pone.0298714.s010.docx-0-pit

Paper: PMC11426519
